Source: Rummagene, which extracts columns of genes from supplementary tables. Genes are given as human symbols even where the study used another organism, and not in the table's order.

Genes (10): ABHD4 DAGLA DAGLB FAAH GDE1 MGLL NAAA NAPEPLD PLCB1 PTPN22
Column: cancers-12-00870.nxml--Gene_Name
Caption: Patients with bladder cancer were divided into four groups based on the tumor stage (**Table 3**)  Gene expression of the endocannabinoid system components in bladder cancer samples from The Cancer Genome Atlas (TGCA) dataset. 1-phosphatidylinositol 4,5-bisphosphate phosphodiesterase beta-1-4 (PLCB1-4), N-arachidonoyl-phosphatidyl-ethanolamine phospholipase D (NAPE-PLD), protein tyrosine phosphatase N22 (PTPN22), αβ hydrolase D4 (ABHD4), glycerophosphodiesterase-1 (GDE1), sn1-specific diacylglycerol lipase alpha (DAGLA), sn1-specific diacylglycerol lipase beta (DAGLB), fatty acid amide hydrolase 1 (FAAH), N-acylethanolamine acid amidase (NAAA), and monoacylglycerol lipase (MGLL) values were reported by stage. The statistical significance of differences, highlighted in bold, was evaluated by ANOVA. * p ≤ 0.05, *** p ≤ 0.001PLCB1PLBC2PLBC3PLBC4NAPE-PLDPTPN22ABHD4GDE1DAGLADAGLBFAAHNAAAMGLL

Paper: PMC7226386
